Source: Rummagene, which extracts columns of genes from supplementary tables. Genes are given as human symbols even where the study used another organism, and not in the table's order.

Genes (15): STS, GPD2, SLC2A8, MTAP, SLC25A27, SULF2, GART, OAS2, MTHFD1, IP6K1, INPP4B, ABCA5, CACNA2D4, DPYD, GALNT10
Column: fgene-12-561254.nxml--Gene_symbol
Caption: regression coefficient of each mRNA multiplied by the normalized expression levels of each mRNA. **Table 1**  Model gene list and coefficientABCA5MTHFD1GALNT10SULF2INPP4BIP6K1CACNA2D4GPD2MTAPGARTDPYDOAS2SLC25A27SLC2A8STS

Paper: PMC8194314
